Source: Rummagene, which extracts columns of genes from supplementary tables. Genes are given as human symbols even where the study used another organism, and not in the table's order.

Genes (7): CD68, GAP43, CD63, L1CAM, CD9, CD81, GYPA
Column: JEV2-13-e70007.nxml-TABLE_1-Antigen

Paper: PMC11535882
